Gene lists read by software from the paper's tables and supplementary files (Rummagene). Names were converted to human gene symbols, whatever the organism studied; row order is not kept.

Genes (7): ATP1A1, CD163, CD80, GAPDH, IL10, IL6, MRC1
Column: Table1.docx-0-Primer

Paper: PMC12891194
